Paper: PMC2585811
Source: Rummagene, which extracts columns of genes from supplementary tables. Genes are given as human symbols even where the study used another organism, and not in the table's order.

Column: pgen.1000293.s014.xls-Sheet1-Unnamed_1
Caption: with similar sets of genes induced and repressed under these two stresses (Figure 2C, **Table S6**)  The lists of genes which are strongly induced or repressed (top 1% probability) under lactic acidosis and hypoxia.(0.18 MB XLS)  Click here for additional data file
Genes (773): A2ML1, ABHD14B, ABHD5, ACAA2, ACADS, ACTN4, ADAMTSL4, ADCY9, ADIPOR1, ADSS1, AFDN, AHNAK, AKAP13, AKR1C1, AKR1C2, AKT3, ALAS1, ALDH1A3, ALDH6A1, ALKBH7, ALPK1, ALS2CL, ALX3, ANKRD22, ANXA11, AOPEP, APBA3, APBB2, APLP2, APOBEC3B, APOBEC3C, AQP3, ARF6, ARFGAP3, ARG2, ARHGAP23, ARHGEF5, ARMCX2, ARNT, ARRDC4, ARSK, ASAP1, ASAP3, ASMTL, ATF6, ATP5IF1, ATP5MC2, ATRAID, B2M, B3GALT6, B3GNT7, B4GALT4, B4GALT5, BAIAP2L1, BCL2L1, BCL6, BCO2, BDH2, BET1L, BEX4, BKGD, BLVRB, C11orf52, C17orf58, C1S, C1orf198, C1orf21, C6orf62, C9orf72, CA11, CADM4, CALCOCO1, CALML4, CAMK2D, CAMK2N1, CAMLG, CAMTA1, CAV2, CBFA2T2, CBX7, CCDC80, CCDC85B, CCNDBP1, CCNI, CD200, CD24, CD55, CD9, CDC14B, CDC42EP5, CDH3, CDK16, CDKN1B, CDKN1C, CDKN2B, CDR2L, CDRT4, CES2, CFAP251, CFB, CFL2, CFLAR, CGN, CHMP4A, CKMT2, CLCN3, CLDN4, CLDND2, CLIP4, CLMN, CLTRN, CLU, CMPK1, CNTN3, COG2, COG7, COL16A1, COL1A1, CPE, CRTAP, CRYAB, CSNK1E, CSPG5, CST3, CTBS, CTNND1, CTSA, CTSH, CTTN, CUL7, CUTC, CXCL16, CXorf38, CYB5R1, CYBRD1, CYP2U1, CYP4F11, CYTH3, DAB2, DAZAP2, DCAKD, DDX24, DEGS1, DENND11, DENND2B, DENND3, DERL1, DHPS, DHRS1, DHX8, DKK3, DLGAP4, DNAJC4, DOCK6, DPM3, DRAM2, DRD4, DTX4, DUOXA1, DVL3, ECM1, EEIG1, EFEMP1, EFEMP2, EFNA1, EHD3, EIF4A2, ELF3, ELK3, ELL3, ELOVL4, EML2, EMP1, ENDOD1, ENTPD4, EPB41L4B, EPHB3, EPHX1, EPS8L1, ERBB3, ERLEC1, ERMP1, EZH1, F11R, FA2H, FAHD2A, FAM117B, FAM131A, FAM234A, FAM43A, FBLN1, FBN2, FBXL17, FBXO32, FBXO6, FBXO7, FBXW2, FBXW4, FHL1, FKBP1B, FNTB, FRAS1, FRMD4A, FRMD4B, FRMD5, FTH1, FTL, FTO, FUT1, FXYD3, FXYD5, FXYD6, FYB1, GAB1, GAB2, GABARAPL2, GALK1, GALNT10, GALNT11, GALNT5, GAPDHS, GAS6, GATAD1, GBP2, GID4, GID8, GIGYF2, GINM1, GIPR, GIT2, GLB1, GLG1, GLMP, GLRX, GLT8D1, GLUD1, GLUD2, GM2A, GMCL1, GNAS, GOLGA2, GORASP2, GOSR2, GPALPP1, GPC1, GPR176, GPRC5A, GPX3, GPX4, GRAMD2B, GRB7, GRIPAP1, GRN, GSDMB, GTPBP1, GUSB, H1-10, H1-2, H2AJ, H2BC5, H6PD, HABP4, HACD2, HACD3, HADH, HADHB, HAGHL, HAUS4, HCFC1R1, HDAC11, HEBP1, HEG1, HERC1, HEXA, HIBADH, HINT3, HIP1, HLA-A, HLA-B, HLA-C, HLA-E, HLA-F, HLA-G, HMBOX1, HMCES, HMGA1, HNRNPC, HPGD, HS1BP3, HS3ST1, HSF2BP, HSPB1, HTR1D, HTRA2, HYAL2, ICAM5, IDS, IER3IP1, IFNGR2, IFNLR1, IGBP1, IGF1R, IGFBP4, IGFBP6, IL13RA1, IL1RAP, IL1RN, INPP5D, INSIG2, INTS6L, IRF5, IRF6, IRS2, ISCU, ISG20, ITFG1, ITGB5, ITM2B, KBTBD2, KBTBD3, KCNAB2, KCNG1, KDELR1, KDELR2, KDELR3, KDSR, KHDRBS3, KHNYN, KIAA0513, KIF3C, KIFC3, KLC1, KLHDC8B, KLHL12, KLHL36, KLHL5, KLHL7, KLK1, KLK8, KPNA1, KRTAP19-1, LAMA1, LAMB2, LAMC1, LAMTOR5, LARP1B, LAYN, LEPR, LEPROT, LETMD1, LLGL2, LMAN1, LMO7, LNX1, LPCAT2, LPCAT4, LRP11, LRRC28, LRRC41, LRRC8A, LRRFIP1, LRRFIP2, LSP1, LTA4H, LTB4R, LTBP3, LZIC, LZTS2, MACROD1, MAGED2, MAL2, MALSU1, MAML2, MAN2B1, MANBA, MAOA, MAP2, MAP3K8, MAP4K4, MAP7, MAPKAP1, MBD5, MBOAT7, MCEE, MDM4, MEAF6, MED14, MEF2A, METTL21A, METTL25B, MICALL2, MIF4GD, MINK1, MKRN1, MMAA, MME, MMP14, MMP28, MNT, MORN2, MOV10, MPRIP, MPZL2, MR1, MSRB2, MTCP1, MTM1, MTMR11, MYBBP1A, MYO5B, NAV2, NCF2, NDFIP1, NDST2, NDUFAF1, NDUFB6, NECTIN2, NECTIN4, NFE2L1, NFKBIZ, NFYA, NME3, NMT2, NOA1, NOL3, NOMO2, NOP53, NPAS2, NPC1, NPC2, NRP2, NUCB1, NUDT21, NUMA1, OASL, OBSL1, OCLN, OGDH, OMA1, OSBPL2, OSER1, OSMR, PAK1, PAMR1, PANX2, PAPOLA, PAPSS2, PARP6, PAX8, PBX2, PCCA, PCDH1, PCDH7, PCDHGA3, PCDHGC3, PDIA5, PDZD2, PEX13, PFDN5, PFKFB2, PHF1, PHF13, PHF8, PHYH, PIGF, PIGG, PIGL, PIGP, PIGV, PIK3CA, PIK3CB, PINK1, PIR, PKIB, PLA2G4B, PLA2G7, PLAC8, PLAU, PLAUR, PLCD1, PLCD3, PLD1, PLEKHA7, PLEKHG3, PLK2, PLPP1, PLPP5, PLPPR2, PLSCR1, PLXDC2, PNISR, PNRC1, POLD4, POU6F1, PPARA, PPIC, PPM1F, PPM1J, PPM1K, PPP1R3D, PPP2R1B, PPP2R5C, PPTC7, PRCP, PRDM1, PRKCH, PRKCSH, PRKRA, PRMT2, PRODH, PROM2, PROS1, PRPSAP1, PRRT1, PRSS12, PRSS8, PRUNE1, PSAP, PSMB8, PSMB9, PTEN, PTK2, PTPMT1, PTPRM, R3HDM2, RAB11A, RAB11FIP1, RAB13, RAB2A, RAB3IP, RAB4A, RARS2, RASSF5, RBBP6, RBL2, RBPMS, RECK, REPS2, RETREG2, RETSAT, RFNG, RGMA, RHOQ, RHPN2, RIT1, RNF135, RNF141, RNF19B, RNF213, RPAIN, RPL37, RRAGD, RRAS, RSRP1, RUBCN, RUNX2, RUSF1, S100A14, SAA1, SACK1D, SAR1A, SAT2, SATB1, SCAMP2, SCAPER, SCARA3, SCARB2, SCD5, SCNN1A, SCPEP1, SCRN2, SDCBP2, SDK2, SEC22B, SEC24A, SEC24D, SEC31A, SELENOK, SELENOM, SEMA5A, SERP1, SERPINF1, SESTD1, SH3KBP1, SH3YL1, SHISA4, SIAE, SIK2, SIRPA, SIRPB2, SLC11A2, SLC12A6, SLC16A2, SLC17A5, SLC22A17, SLC25A23, SLC25A37, SLC27A1, SLC27A2, SLC29A1, SLC2A12, SLC30A5, SLC35E1, SLC39A2, SLC41A1, SLC44A2, SLC49A4, SLC50A1, SLC5A1, SLC6A15, SLC9A3, SLCO3A1, SLFN5, SLPI, SMIM19, SMIM29, SMPD1, SMURF1, SOCS1, SOD2, SOX9, SP6, SPARC, SPEG, SPG21, SPINT1, SPINT2, SPOCK1, SPTB, SQOR, SQSTM1, SRD5A1, SRP54, SRPRA, SRPX, SRRM2, SS18L1, ST14, ST6GAL1, ST8SIA1, STARD10, STAT1, STAT2, STBD1, STK32C, STN1, STRIP2, STX5, SUMO2, SUMO4, SWI5, SYNGR2, TACC1, TACSTD2, TAF12, TAP1, TBC1D8, TCEA2, TCEAL1, TCEAL3, TCP11L1, TENM2, TFAP2A, TFPI2, TGFB1, THEMIS2, THRA, THSD4, TICAM2, TIMP2, TINF2, TJP2, TJP3, TK1, TLE1, TM2D1, TM2D3, TM4SF1, TMBIM1, TMC4, TMC6, TMCC3, TMED3, TMEM101, TMEM106C, TMEM116, TMEM14C, TMEM187, TMEM230, TMEM256, TMEM38B, TMEM41A, TMEM43, TMEM50A, TMEM51, TMEM59, TMEM60, TMEM62, TMEM8B, TMEM9, TMOD1, TMTC2, TNFSF10, TNFSF9, TOB1, TOM1L2, TPGS2, TPP1, TPST2, TRAK1, TRAPPC4, TREX1, TRIM37, TRIM4, TRIM69, TRIP10, TRPM4, TSPAN6, TTBK2, TTC17, TTC7A, TTC9, TUBB6, TXNIP, TXNRD3, TYSND1, UBE2D2, UBE3C, UBL3, UGT1A6, ULBP2, UNC50, UNC5B, USP30, USP31, USP4, USP46, USP53, USP54, VAMP4, VAMP5, VAT1, VEGFB, VSNL1, VTI1B, VWA5A, WBP2, WDR27, WDR37, WEE1, WFS1, WIPI1, WLS, WNK1, WNT5B, WWOX, XPC, YIPF2, YPEL3, ZBTB7A, ZDHHC3, ZDHHC7, ZFAND5, ZFP36L2, ZNF211, ZNF226, ZNF24, ZNF331, ZNF467, ZNF567, ZNF677, ZNF709, ZSCAN18

Column: pgen.1000293.s014.xls-Sheet1-Unnamed_3
Genes (885): ABAT, ABCC10, ABCC5, ABCF2, ABCG2, ACOT7, ACP2, ACTR5, ACY1, ADGRE2, ADORA2B, ADRM1, ADSL, AGAP3, AGO1, AGPAT4, AHSA1, AIMP2, AIRE, AJUBA, AK1, AK2, ALDH16A1, ALG1, ALG14, ALG8, ALMS1, ALYREF, ANAPC1, ANAPC15, ANAPC7, ANK2, ANKH, ANKRD13C, AOPEP, AP2M1, AP3M2, AP4S1, API5, APP, APRT, ARHGAP25, ARHGAP28, ARHGDIA, ARHGDIB, ARL17A, ARPC4, ASF1B, ASL, ATAD3A, ATIC, ATPAF2, ATXN10, AUNIP, AURKA, BAP1, BCAT1, BCCIP, BCKDHB, BCL11B, BDKRB2, BIRC5, BNC1, BORCS7, BPGM, BRCA1, BRCC3, BRD7, BRI3BP, BTF3L4, BUB1B, BUB3, C11orf58, C19orf25, C1QBP, C1orf53, C8orf48, CA12, CA13, CALM1, CALM3, CAPS, CARS1, CASK, CAST, CAVIN3, CCDC12, CCDC47, CCDC86, CCNA1, CCNB1, CCNE2, CCT3, CCT5, CCT7, CD59, CDC25A, CDC42EP3, CDC45, CDC6, CDC7, CDCA3, CDCA5, CDCA7, CDK20, CDS2, CEMIP2, CENPA, CENPM, CENPO, CENPT, CEP128, CEP164, CFL1, CHAF1A, CHD1L, CHEK1, CHIC2, CHMP4B, CHMP6, CHST3, CIAPIN1, CIT, CLCN4, CLMP, CLP1, CLTB, CNIH4, COA7, COPRS, COPS6, COPS7B, COPS9, COQ3, COX11, COX20, CPA4, CPSF6, CRYBB2, CSNK1G1, CSTF1, CSTF2, CTNNB1, CTPS1, CTSC, CTTN, CXCL14, CYB5B, CYB5D1, CYFIP2, CYP27B1, CYTH2, DBNL, DCAF4, DCAF8, DCBLD1, DCLRE1B, DCTN5, DCTPP1, DDIT4, DDX19B, DDX27, DDX39A, DDX46, DENND1A, DESI2, DFFA, DFFB, DGUOK, DHCR24, DHRS4, DHX30, DHX9, DIDO1, DKC1, DLK2, DLL1, DMAP1, DNAAF4, DNAAF5, DNAI3, DNAJA1, DNAJA3, DNAJB6, DNAJC11, DNAJC16, DNAJC19, DNAJC30, DNAJC5, DNM2, DNMT1, DNPH1, DOK7, DPCD, DPP3, DPYSL4, DRC9, DSE, DTD2, DTL, DUS3L, DUSP14, DUSP2, DUSP3, DUSP6, DUT, DYNLL1, DYRK3, EARS2, EBNA1BP2, ECHS1, EDNRA, EEF2K, EGFL6, EGFR, EGR1, EGR2, EIF1, EIF2AK1, EIF3B, EIF4A1, EIF4EBP1, ELP3, EMC8, EME2, ENO1, ENOSF1, ENSA, ENY2, EPHA4, EPHX4, ERAP1, ERF, ERRFI1, ESYT1, ETV5, EWSR1, EXOG, EXOSC2, EXOSC3, F8A1, FADS3, FAIM, FAM111B, FAM120B, FAM13A, FANCA, FANCF, FARP2, FBXL14, FBXO5, FBXO9, FDPS, FECH, FEN1, FERMT1, FGFR3, FHL2, FIS1, FLRT2, FOS, FOSL1, FOSL2, FUBP1, FUS, FUT1, FXN, FZR1, GALNT4, GAS2L1, GATAD2A, GATD1, GCDH, GDAP1, GET3, GFOD1, GFOD2, GID8, GINS1, GINS2, GINS3, GINS4, GIT2, GJB2, GK, GK3, GLIPR2, GLRX3, GNA12, GNL3L, GOLGA7B, GOT1, GPI, GPR39, GPS2, GRSF1, GTF2H4, GTF3C6, GTSE1, GUF1, H2AC11, H2AX, H4C3, HARS1, HBEGF, HECW1, HELLS, HEMK2, HGH1, HINT2, HK2, HMBS, HMGA2, HMOX2, HNRNPA2B1, HNRNPA3, HNRNPAB, HNRNPD, HNRNPH1, HNRNPK, HNRNPL, HNRNPM, HNRNPR, HNRNPU, HP, HPS1, HR, HRAS, HSD17B10, HSPA12A, HSPA8, HSPA9, HSPBP1, HUS1, HYLS1, ID4, IER3, IFNAR1, IFNLR1, IFT22, IFT56, IFT88, IL17D, IL1B, IL1R1, IL36G, ILF3, IMMP1L, IMP3, ING3, INO80E, INPP4B, INTS4, INTS9, IP6K1, IPO4, IQCE, IRS1, ITFG2, ITGA9, ITGB4, ITPA, IVD, IVL, JAG2, JPT1, JPT2, JUN, JUNB, KATNA1, KCNJ15, KCNJ5, KCNQ5, KCTD1, KCTD15, KIAA0040, KIAA0753, KIAA1217, KIF4A, KIRREL1, KLC1, KLF10, KLF12, KLHL4, KLRC4, KNSTRN, KPNA4, KRT18, KRT75, KRT8, LANCL2, LARS2, LDHA, LDHB, LDLR, LFNG, LIF, LMCD1, LMNB1, LMNB2, LOXL1, LPXN, LRCH3, LSG1, LSP1, LTO1, LUC7L, LYSMD2, MACROH2A1, MAEA, MAFB, MAGOH, MAP3K14, MAP3K15, MAPRE2, MARVELD1, MAX, MBD3, MCAM, MCCC2, MCM10, MCM2, MCM3, MCM4, MCM5, MCM6, MCM7, MCRIP2, MED17, MED22, MEF2B, MEMO1, MESD, METTL25, METTL3, MICALL1, MICOS10, MIF, MKI67, MKKS, MOB3B, MOSMO, MPHOSPH9, MPZL1, MRGPRX3, MRPL12, MRPL14, MRPL23, MRPL4, MRPS14, MRPS16, MRPS28, MRPS35, MRTO4, MSI2, MSRB3, MST1R, MSTO1, MT1E, MT1F, MT1G, MT1M, MT1X, MT2A, MTCH2, MTG1, MTHFD1, MTHFD1L, MXD4, MYH10, MYH9, MYO5C, N4BP2, NAA38, NAA40, NANOS1, NAP1L2, NAP1L5, NASP, NAV1, NAV3, NBPF1, NCAPH, NCBP1, NCDN, NCKAP5, NCLN, NCOA5, NCS1, NDRG3, NDUFA10, NDUFA6, NDUFB11, NDUFB2, NDUFB7, NDUFC2, NEFH, NEFM, NETO2, NF2, NHP2, NIFK, NINJ1, NKX3-1, NME1, NMNAT2, NMT1, NNMT, NOL7, NOL9, NOP16, NOP56, NSUN4, NUAK1, NUBP2, NUCLEOLIN, NUDC, NUDT1, NUP35, ODC1, OIP5, ORC6, OSGEP, OTUB1, P2RY2, PAFAH1B1, PAFAH2, PAIP1, PARD6G, PAXIP1, PBDC1, PBX1, PCDH7, PCNT, PDAP1, PDCD11, PDGFD, PDK1, PDLIM4, PDLIM7, PDSS1, PER2, PES1, PFAS, PFN1, PGK1, PHB1, PHLDA1, PHPT1, PI4KB, PIGG, PIK3C2G, PIK3R2, PIK3R3, PIN4, PIP5K1C, PITPNC1, PKIA, PKMYT1, PKP3, PLCXD2, PLEK2, PLK1, PLOD2, PLRG1, PLXNA2, PMEPA1, PNPLA4, POLA1, POLD2, POLE2, POLE4, POLR1A, POLR1E, POLR1G, POLR3B, POLR3C, POLR3H, POP1, PPAN, PPFIBP2, PPIA, PPID, PPP1CA, PPP1R10, PPP1R7, PPP4R1, PPP5C, PRC1, PRELID1, PRICKLE1, PRIM1, PRKAR1B, PRMT1, PRMT5, PRMT6, PRPF31, PRPS1, PRR5, PRXL2A, PSMB2, PSMB6, PSMC3, PSMC5, PSMD12, PSMD2, PSME3, PSMF1, PSMG1, PSPC1, PTDSS1, PTHLH, PTP4A1, PTP4A2, PTPRE, PUF60, PUS1, PUS7, PXMP2, PYCARD, PYCR3, QDPR, R3HCC1, RAB17, RAB7B, RABEPK, RAN, RANBP1, RANGAP1, RBM15B, RBM19, RBM8A, RCC2, RERE, RFC2, RFC4, RFC5, RFX5, RHOB, RHOJ, RNASEH2A, RNASEH2B, ROGDI, ROS1, RPL13, RPP38, RPS6KA4, RRM2, RRP12, RRP9, RSU1, RTKN, RUNDC3B, RUNX1, RUVBL1, RUVBL2, RXRA, SAAL1, SACK1A, SAMHD1, SAP30BP, SCARB1, SCFD2, SCLY, SCN2A, SCP2, SDF2L1, SEC22C, SEPHS1, SERPINB1, SERPINB8, SESN3, SETD4, SF1, SFPQ, SFXN4, SGPL1, SH2B3, SH2D3A, SH2D5, SH3PXD2A, SH3RF2, SHB, SHCBP1, SHQ1, SHROOM2, SKA3, SKIC8, SLC12A4, SLC1A4, SLC20A1, SLC25A13, SLC25A15, SLC25A6, SLC2A6, SLC2A9, SLC35B1, SLC35E2B, SLC36A1, SLC43A3, SLC4A2, SLC7A1, SLC7A5, SLC7A6, SLC7A8, SLITRK6, SMARCD1, SMC1A, SMG5, SMIM7, SMUG1, SNAI2, SNAPC3, SNCA, SNRNP25, SNRPB, SNX1, SORD, SOSTDC1, SOX15, SOX7, SP100, SP110, SP2, SPC25, SPDL1, SPECC1, SPOCD1, SPTBN1, SRD5A3, SRM, SRRT, SRSF1, SRSF2, SRSF3, SRSF6, SRSF7, SRSF8, SSBP1, SSNA1, SSU72, ST3GAL3, ST3GAL5, ST7L, STAMBP, STAMBPL1, STMN1, STOML2, STX6, SUCLG2, SULF2, SYK, SYNCRIP, SYT8, SZRD1, TACC3, TAGLN2, TATDN2, TBCEL, TCHP, TCOF1, TCP1, TCTA, TENM2, TEPSIN, TEX261, TFDP1, TFDP2, TIMELESS, TIMM10, TIMM22, TIMM8B, TIMP3, TK1, TLDC2, TLK2, TLNRD1, TM9SF1, TMCC1, TMEM165, TMEM201, TMEM222, TMEM237, TMEM39B, TMEM69, TMX2, TNFRSF12A, TNK1, TOLLIP, TOMM22, TOMM40, TP53, TP53I3, TP63, TPBG, TPI1, TPK1, TPM1, TPM3, TRA2A, TRA2B, TRIM26, TRIM7, TRIP13, TRIR, TRMO, TRMT1, TRMT2B, TRMT61A, TRNAU1AP, TRPM2, TSFM, TSPAN4, TSPO, TSPYL5, TTC12, TTC27, TTLL11, TUBA1A, TUBA1B, TUBA1C, TUBB, TUBB2A, TUBB3, TUBB4B, TUBG1, TUBGCP3, TXNDC17, TYMS, U2AF1, U2AF2, UBE2C, UBE2G2, UBE2L3, UBE2N, UBE2Q1, UCP2, UHRF1, UMPS, UQCR10, UQCRQ, UROD, UROS, USP36, UTP14A, UTP4, VANGL1, VCAN, VDR, VEGFA, VMA12, WARS1, WASF3, WDR18, WDR20, WDR4, WDR73, WDR74, WDR76, WDR77, WWP2, XAF1, XRCC5, YWHAB, ZBED2, ZC3H14, ZC3H8, ZC3HC1, ZFP41, ZKSCAN7, ZNF200, ZNF219, ZNF233, ZNF275, ZNF326, ZNF35, ZNF367, ZNF407, ZNF428, ZNF511, ZNF512, ZNF512B, ZNF518A, ZNF589, ZWINT

Column: pgen.1000293.s014.xls-Sheet1-Unnamed_5
Genes (86): ACADL, ACP5, ADAMTS9, ADORA3, AGFG2, ANKRD37, ATP1B2, BCL6B, BNIP3, CLEC3B, CMSS1, CTLA4, DUSP18, DYNC2I1, EGLN1, EPHB2, FZD8, GALM, GAPDH, GOLIM4, GPI, GRN, GSDMC, HECW1, HEXA, HILPDA, HLA-B, HLA-DOA, HLA-F, HLA-G, HTATIP2, IQGAP2, ITGB5, KATNAL2, LDHA, LDLRAD4, LGALS1, LMX1A, MAP2K1, MARVELD1, MC5R, MCF2L, MELTF, MSR1, MYO15B, NCS1, NDRG1, NLRP3, NRF1, OR6A2, PCDH7, PDK3, PELI3, PFKFB4, PFKL, PGF, PGK1, PLAGL1, PLOD1, POU4F1, PRPF40B, PTGES, PXK, RNF112, SDCCAG8, SH2D1B, SIAE, SIGLEC15, SKAP2, SLA, SLCO3A1, SMAD3, SSBP2, STON1, STRADA, TCF3, TDRD12, TPI1, TPM2, TRAM2, TSC22D3, UBE2O, UMOD, USP22, VAC14, ZNF496

Column: pgen.1000293.s014.xls-Sheet1-Unnamed_7
Genes (67): ARL2BP, ATIC, AURKA, BTF3L4, BUB1B, CARS1, CCDC12, CCNB1, CCNH, CCT5, CHCHD4, COA7, CREG1, DDX27, DHX30, DKC1, DKK1, DNAJC19, ELP6, ETV5, EXOSC1, GK, GK3, GOT1, GRK2, GRK3, HRAS, HSPA9, IDH3A, KRT75, LSG1, MANBAL, MAPK9, ME2, MINDY3, MKKS, MOCOS, MRPL4, MTAP, NDUFB10, NIFK, PBDC1, PDLIM7, PHLDA1, PHLDA3, PSMA5, PSPH, PXDC1, RCC2, RTCA, SCO1, SET, SH2D5, SLC25A28, SLC7A1, SLFN5, TATDN3, TBXA2R, THYN1, TNFRSF10A, TTC27, UBASH3B, UBE2G2, UROS, UTP4, WDR33, WDR73
